Paper: PMC12835595 (part 2 of 5)
Gene lists read by software from the paper's tables and supplementary files (Rummagene). Names were converted to human gene symbols, whatever the organism studied; row order is not kept.

Column: BNEO_NEO-2025-000734-mmc3.xlsx-ST2d_Group_A_C_gene_expression-Percentage_of_patients_with_down-regulated_group_A_genes_or_up-regulated_Group_C_genes
Genes (1725): C9orf72, PAXX, P2RX7, MMD, IL12RB1, NPC2, TNFRSF1B, SELPLG, CRIP3, DLGAP3, COLGALT2, PRKG2, TGFBI, MGAM, POU2AF1, CD3D, NDRG1, BTG2, TUBA4A, CDC42EP3, NIPAL4, SNX27, RTL5, GNAO1, MYLIP, CTF1, FCRL3, APCDD1, PER3, BAG3, KCTD15, SARAF, AOAH, ARF1, TPD52, RNF187, TMEM170B, SLC11A1, PDE4A, ZNF208, NCOA4, MRPL14, UBXN6, APBA1, MEOX1, MTSS1, ACVR1B, TBC1D9, NKG7, KLF3, SLC25A4, GNG11, MS4A14, ERMN, STS, STARD10, OGFRL1, IGFBP3, SYAP1, ARPC5, CES4A, S100A9, GPR162, STEAP4, EPHA4, CDK5R1, SOD2, TREM1, TMEM175, CLEC17A, GNAI2, HLA-E, CADM4, SLC38A12, IL12RB2, TLR8, LGR6, CCND3, SYNM, FMNL1, PGAM4, HTR7, HMCN1, CHI3L2, SNX10, CCRL2, GPR132, CHMP4B, BST1, GRPEL1, GPR15, PTPN18, CD1E, UBAP1, QPCT, MMP17, CMTM4, NMT2, LY9, ZYX, BORCS8, MSRB1, TMSB4X, ATG2A, SRD5A1, H1-2, LPAR2, SLC31A1, TUSC1, HPCAL1, RAB3D, IL2RB, SLC43A2, OAZ2, UGCG, SYNE1, DIPK2A, GLIPR1, STK32C, GARRE1, BCL6, PDE4B, PLXNC1, DMPK, SLC2A3, RPH3A, MYO1E, MMP25, AGAP3, TADA2B, PF4, NPL, SYTL2, H2AC25, GALM, SHTN1, B4GALT1, NME8, FAT4, SERPINB9, ZNF385A, HLA-DRA, PPM1N, FTH1, MYO5A, WNK1, UBTD1, ICOS, IRAK2, MCEMP1, RASAL1, CMTM5, AGPAT3, SYDE2, MAPK13, IPCEF1, TNIK, GABARAP, NINJ2, PPP1R16B, ISG15, PLEKHO2, APOBEC3A, FIS1, OSTM1, DSEL, FBXL16, IFITM2, CD8B, TRAT1, COL9A2, LPCAT1, PTPN13, TRABD2A, ANO9, S1PR5, AGTPBP1, CD3G, ENTPD1, CLEC12A, TBXAS1, CD86, BMPR2, ATG9A, CCL23, MILR1, SPINT1, SERINC1, METTL9, CAMTA2, CLEC12B, DMXL2, LDLRAD3, CXCL16, NID1, ROBO1, CD274, CLMN, DGAT2, HOMER2, ASNS, TCP11L2, ELAPOR1, ATP1B3, PNPLA1, NDUFAF3, PLEC, NR4A2, PFKFB2, CXCL5, TAP1, LDLRAD4, CTSA, STX3, UNC93B1, PTPRS, ANG, MCUB, USP3, APBA2, ARSG, ATP6V0B, ZNF90, B3GALT4, PATJ, FCN1, CLEC1B, ABHD5, CD40, RTN1, FCER1G, SCML1, FXYD5, C19orf38, PARP9, FPR1, EIF5A2, CD44, PLEKHO1, CCDC88C, SLC7A8, BIN2, MMP14, PLAC8, ARSA, LAMTOR4, GPR137B, OSM, RHOC, TMEM167A, CPQ, TIMP2, LILRB3, CLEC5A, MAPK7, PRR16, CPPED1, GMIP, PFDN5, KIFC2, NR1H2, CLEC4A, SH2D1B, TTC12, PDLIM5, PI3, POLD4, CAPN3, FSD1, LEF1, ECHDC3, SGK1, JAK3, CPED1, ALOX5AP, CD14, SPSB1, RAP2A, DNAJC5, MAP3K3, ABCA7, TACSTD2, BICDL1, PLS3, DSC1, ENKUR, DCBLD2, NR3C2, RMDN2, KCNA3, ZFYVE9, SLC27A3, BMAL1, NCF2, B3GNT7, ISCU, MNDA, SNX21, PEA15, PPM1L, SLC44A2, PTPRN2, MYO1F, SPOCK2, CD83, IRF8, EMP3, PTPRE, TREX1, LRRC32, C10orf105, UBE2D3, RNF7, DNAJB2, ABCB1, PLAAT4, ZCCHC24, IGSF6, YPEL2, ADGRE3, CTSS, BST2, RNF139, FZD1, LDHD, STK40, RCAN1, SPAG16, RASSF5, RAB5C, SIPA1L2, LIMD2, ARHGAP5, MOSPD3, UGGT2, ARHGDIA, RAB21, CAV1, NDUFA1, PIGA, COL19A1, KLHL2, VAMP5, PKHD1L1, HS3ST3B1, FBXL5, ST6GAL2, TPK1, PAK1, KCNC3, SAMD3, DUSP2, RNF144B, MAML2, SLC61A1, ATP6V0E1, ARHGAP26, IFITM1, TMCC3, PDXK, CLEC2B, KBTBD12, DLG3, LACTB, IKZF3, EXTL3, CLEC7A, PDE5A, WWC3, PCK2, SULF2, RETREG1, DAZAP2, SIPA1L1, CAPNS1, SIRPA, CMTM6, FCGR2A, LILRB4, GAREM2, HDHD5, CD1D, SLPI, MKRN1, PEX39, DDX60, BATF, CSK, FNIP2, MEFV, ABCA3, JAK1, CYP4F22, TRAF1, TTC22, SLC12A9, AK4, MAP2K3, SLC49A3, KLF2, WASF3, VMP1, CCDC88B, IFI35, CD300A, LGALS2, C9orf78, TRADD, TSPAN14, RAB30, SH2D2A, CCR2, IL10, PTGIR, DYNLT1, HID1, MYCT1, CAV2, FAM171A1, DIPK1A, OPLAH, PSAP, TMEM204, TICAM1, SIDT1, BEX2, TLDC2, FCRLA, GNB2, LDOC1, GJB2, CARD16, SSH2, LAMP3, NUDT16, PLEKHF2, GPRASP1, NR1D2, UBB, NSUN7, EEIG1, FXYD7, HLA-DPA1, CCDC71L, B2M, FBN2, HR, SKAP1, KCNE5, CEP85L, MTARC1, ADTRP, NLGN2, PELI1, IRAG1, STAT1, CEBPD, EID3, KCTD12, ZNF831, EVI2B, ACSL1, ARHGAP21, CSTA, ST14, TFE3, AXIN2, LMTK1, SH3GLB2, SAR1B, ST8SIA4, SIGLEC16, RAB11FIP5, ARL4C, KDM7A, NAIP, SUSD3, MYCL, CD7, SLC37A3, GZMH, TMTC1, TRIM7, SLC16A3, PPP2R2B, THBS4, CHST15, ARL8A, PTPN6, WWC2, LPIN2, IL1RN, ERN1, RALB, VASP, AIF1, GCNT4, RBM47, MAN1A1, PI4K2A, PSTPIP1, ZFP36L1, ARHGAP42, CD101, SNN, LST1, LILRA4, ITGAM, ATP10A, DPYD, TMEM71, CTLA4, RELB, SPATA6, CSGALNACT2, SCML4, MARCO, RGS19, SEMA4A, BMF, C1orf21, FBLN7, AQP9, CASK, ITPR3, FAM174C, MPP1, TENT4B, MAFA, S100A8, VWA5A, GRK3, NAP1L3, WLS, UBL3, ACOX2, GALR2, SYTL3, PTGS2, NAMPT, IFIH1, CDC42, VASH1, MAP1LC3B2, KCNA6, PACSIN1, SCRN1, PIK3IP1, PON2, PEDS1, AKT3, RASGRF2, FOXO1, P2RY10, SERF2, MRAS, LYZ, RCAN3, STIM2, KCNH3, UBE2D1, PSMF1, PIK3AP1, NLRC4, DMWD, RAB8B, OCEL1, TCAF2, AQP10, FKBP14, CACNA1I, ADGRG6, SMAD3, AP2A1, ZFAND6, MEI1, TRIB2, OTOF, PSMB3, SH3BGRL2, UCP2, SIK1, HEBP2, COXFA4L3, RASSF3, GMFG, C5AR2, RNASE3, SMCO4, DNAJB5, MGAT4A, SDCBP, MGAT1, IFITM10, MFSD2A, GIMAP1, CRIP1, FBXO32, TNFRSF14, TMEM160, MAL, LOXL3, ATP6AP2, BCAR3, CD6, H3C10, TPD52L2, KLHL25, SNPH, PTX3, EPHX2, HK1, PARP12, PDE2A, ANXA5, PROS1, MARCKS, TMEM150B, CNIH4, MID1IP1, MXI1, SPIB, MAP1LC3B, NSMF, FAM110B, NHSL2, TMEM9B, GUCY2C, TPPP3, PRKCE, MAPKAPK2, ZNF524, IL13RA1, IL5RA, DOCK9, GNA13, GRAP2, IGFBP7, LRP6, BASP1, NIBAN3, EXT1, METRNL, OAZ1, VWA2, ITPRIP, CORO2A, CAPZA2, DENND1C, IGF2R, PTMS, ZFYVE28, PELI2, HDGFL3, GPX1, MAP1LC3A, IRF4, GYG1, RNASE6, SLC26A11, GLTP, RHBDD2, U2AF1L4, JAK2, XKR8, AHNAK, NAGK, GCNT2, NUAK2, RAB11FIP4, UBE2H, EGLN3, FGL2, HIPK2, IFNLR1, ADD3, EVI2A, CAPG, ATXN1, RENBP, PPP1R2, NMUR1, ZNF595, IGF1R, PAPSS2, FBLN5, RORA, CSRNP1, ADGRA2, TBC1D4, TREM2, MMP24, OSTF1, LTA4H, EVI5, MX2, MPEG1, RXFP2, JAML, TLE3, ATOSB, LMTK2, CHN2, PLAGL2, PRXL2C, RAB31, ELOF1, TGFB1, IGFLR1, FLNB, EML4, NAAA, CIMAP1B, PCYT1B, CELSR2, SPATA31G1, FCGRT, CYP27A1, SOCS3, MICAL2, KLF7, TBL1X, TNFSF13, SPATA13, CNN2, REEP5, MEGF9, TNFRSF17, ITGB3, LTA, FLT3LG, TAGAP, PTK6, PTPRM, NRBP2, TJP3, HLA-DMB, MCTP1, SGMS1, CXCL8, FRAT2, LILRA5, LRRC8C, GASK1B, ST7, CYTH1, TNIP2, TBC1D8, CYP1B1, SMARCD3, KDR, EHD1, CALML4, IL33R, FAM81A, ARRB2, NOL3, RIPK2, LIPA, RNF217, LOXHD1, MVP, AGO2, UQCRFS1, PDP1, CTTNBP2NL, RAPGEF1, PLEKHG1, PRCP, SIMC1, ARHGAP30, BMERB1, S100A4, SLC22A15, KCNE3, SUN2, LGALSL, GPR183, PALLD, UBE2B, IL18R1, ARHGEF10L, NOTCH4, TGFBR3, CYBB, USB1, CNTNAP3, LSR, CCR4, IQSEC2, OTUD1, MET, UBA52, SNX33, RAB32, ARF6, RIPOR2, SLC49A4, TMEM167B, SLC46A2, TP53I11, KIAA1671, SLC2A6, PLCD1, ZBTB18, RGL4, SYT4, RAB27A, PRRG4, LILRA6, PEAK3, NDST3, ZNF853, CEMIP2, MYL6, LDLRAP1, NEFH, SAMD12, ITGAL, GBP2, CD276, ASPHD2, HLA-DOA, RAB24, SRGAP2, MKNK2, SDC4, LY6G6F, CD8A, ABTB3, IFITM3, PPBP, SLC67A1, HBEGF, RNF14, CD52, PSTPIP2, OAS3, NOD2, CCR6, PLAAT3, STMP1, LARGE1, EEIG2, GPC1, PLCL1, EHBP1L1, LGALS1, YOD1, ARHGAP31, FPR2, R3HDM4, RPL39L, SNTB2, TTYH3, PRKCA, NELL2, GPR171, SERPINE2, SYCP2, ABTB1, RNF149, KCNMB1, WSB2, CPVL, APBB1, CD300E, TOX2, SLC35F6, GZMK, RAC1, MORC4, GPBAR1, NCR1, GM2A, PBX4, NRGN, GPR65, SVBP, H3-3B, PTGER4, KCTD17, VCAN, GATA3, LSM10, CLEC10A, PLEKHA8, LRP10, RBX1, TMEM121, LGALS3, ISCA1, HECA, NADK, NUDT4, C8orf76, NCF1, DTX4, ATP6V0E2, LCK, CACNA2D3, IL6, PLXDC2, MICAL1, MTX3, CD2, VOPP1, TSPAN16, SERPINI1, HAL, GPER1, ADORA2B, TNFAIP2, NTAN1, PFKFB4, DNASE1L1, GSR, GPRIN3, CCR7, CXCL2, FMN1, CDH23, SH3BGRL3, IFNGR2, ST3GAL6, JOSD2, RTL8C, ACKR3, CXCR4, CALHM6, EBF1, ATP5F1E, DDIT4L, HEG1, GCLC, S100A11, RUBCNL, TRIP6, FAM50B, TGFA, HTATIP2, LAPTM5, CPEB4, GLMP, KCNJ2, RILP, BCL10, REC8, SYN1, SETD7, TRIM62, MCOLN2, IFIT2, CDC14B, LY96, TNFRSF13B, MC1R, KRT23, FAM110A, CADM1, UQCR11, BCL11B, BCL9L, AFDN, NTNG2, SIGLEC9, LIPN, RGS18, RPGRIP1, TCF7L2, CHD7, AIFM3, SORT1, THEMIS, ARAP2, SLC31A2, PLCG1, SOWAHD, ELOVL3, BLOC1S2, TULP4, NPTXR, DDX60L, TARM1, KLHDC7B, C1orf54, FCAR, HSPA6, MTMR6, GAA, IL10RB, TMSB10, ZNF697, TSHZ3, HELZ2, HPCAL4, HCK, FAM89B, NRARP, NCKAP1, CDC42EP2, TOM1, SIRPD, TIAM1, CSF1R, RGS1, IFI44, CPM, FAM131B, CXCL1, STK17A, SMAP2, PDZD4, PLD2, ARSI, CD5, FGR, GABBR1, CAPZA1, IFI27L2, PTGDR, SLC8A1, TJP2, RTL8B, DAPP1, SERPINB8, ARAP3, EVA1C, GSTO1, PYCARD, SAMD8, ETS1, NOP10, CDYL2, MAFB, TC2N, AK5, PRXL2A, ATP6V1F, CD40LG, TLN1, ASCL2, CD27, COTL1, TTYH2, GPCPD1, RNF130, IL7R, TK2, GNLY, FKBP15, ITM2B, SNTB1, FURIN, OSBPL1A, ULK2, TRERF1, ANKRD22, MYO1D, HDC, LYPD2, ITGB7, MS4A2, G0S2, ZDBF2, HLA-A, ST6GALNAC3, DDIT4, NLRP12, FST, PLCXD2, PIP4K2A, SAT1, ADAM9, NMRK1, CD53, VPS9D1, FBXO30, FZD3, ITK, CCDC69, PLEKHA1, TMEM91, PITPNC1, ERO1A, FKBP1B, PINK1, CD74, ISG20, PECR, SGSH, IRF9, IL6ST, FAM107B, ECE1, SLCO5A1, GALNS, F13A1, NAALADL1, MS4A6A, TBX21, ZNFX1, FYB1, NUDT11, PSENEN, ABAT, KLRF1, MTMR11, CYB5R4, SRGAP1, TMEM154, SRGN, DACH1, PIK3R5, STX1A, AKAP13, CRISPLD2, EREG, ITGA7, SHISA4, ATP6V1B2, KIAA0930, PLPPR2, CBX6, HOMER3, PPARD, SRA1, LIMK1, GP6, DCANP1, LMO4, GPR27, PADI2, TLR2, EGR3, CCNDBP1, TCN2, REEP3, LILRA3, NICOL1, SCIMP, LFNG, ANKRD44, ACRBP, PXN, GEM, GRINA, SH3BP5, PFN2, EFR3A, MS4A4A, HLA-DMA, VPS37C, SECTM1, FBXL8, PSMB6, EXPH5, PHLDB2, TES, TNNI2, FOXO3, RGS10, SMPD1, SAMD4A, AKIRIN2, SEMA3C, RHOG, IL17RA, SDR42E1, FCHO2, SRSF8, SLC4A3, TMEM158, NEFL, NEURL1, NR4A1, ERP29, SELENOT, IL21R, SLC2A9, DHX58, TNFRSF8, SQOR, RAP2B, ASAP1, FKBP8, IRAK3, SIRPB1, AP1S2, VENTX, CXCL10, BACH2, GLRX, SELL, GLIS3, MAST3, CDC34, PI16, RAB29, HLA-C, SPG21, EMC3, STK4, MINK1, KLHDC8B, GPR153, BEND4, LY86, SERPINF1, GCA, HNRNPLL, TMT1B, KCNK6, CHPT1, TLE2, DOCK10, MS4A7, MID2, ALDOC, ALOX12, CASP1, MYEF2, PIK3CG, CCR5, CD300LB, MDFIC, CYTH4, TNFRSF13C, SMAGP, COX6B1, ATF5, UBXN11, JMY, SERINC2, FAR1, PAPLN, LHFPL6, ZNF746, ANKRD13D, SIAE, IMPDH1, SPIN3, NLRP6, INPP4A, GGT7, ZNF467, DBP, GALNT3, H1-10, BSG, TBC1D2, SMIM14, ERP27, DAPK2, CYRIA, LILRA2, WARS1, GBP1, PGM5, SLC1A3, CD58, TIMP1, ACVR2A, FYN, G6PD, LIPE, TIGAR, SLC25A53, CD247, ADCY9, FTL, PLEKHG3, LCP1, CCDC159, PTPRJ, SDC2, SEC14L1, SGTB, RASA3, GNG2, NDN, TRPV4, PSMD9, OGFR, RCBTB2, MLF1, MAP3K7CL, CDC25B, CD300LF, SLC71A2, PTPRK, TCL1A, DUSP16, CD3E, PPP1R14A, AGFG1, HAVCR2, OGG1, UBE2E2, KCNE1, DUSP5, GPR141, SAR1A, ASCC2, ZNF703, VDR, PTAFR, SLC6A6, RNF157, VWDE, LILRB1, ATG7, FGD2, TDRD9, NACC2, CXCR5, SLC47A1, EPSTI1, LY6E, PCBP1, GPR155, PRF1, CLIP4, ABLIM1, ITGB1, PCSK5, CREBL2, RHOQ, MTMR3, GP9, RNF122, ACP5, PECAM1, TLR7, CD226, HCLS1, NINJ1, PPM1M, OAS1, PTPRO, ABI3, DPYSL2, TREML1, NFE2L3, P2RY13, RHOB, NAPA, PLXDC1, CCDC50, RAB43, RAB9A, HSPB6, UNC119, CCDC9, LAT, XAF1, WIPI1, CD48, IQGAP1, ZDHHC18, RASSF4, CEACAM3, ST6GAL1, HFM1, CDC42EP4, AMFR, PLBD2, SPRY1, TMEM8B, SH2D3A, S100A10, TMEM120A, IFI30, ARHGEF3, SIAH2, FCRL6, GALC, SASH3, ALDH3B1, IRF7, WDR26, RUNX3, OAS2, MAP2K1, INPP5K, FMNL3, FBXO25, RNF19B, EMILIN2, FGFBP2, RP2, PSMB10, TNFRSF10C, HCAR2, PILRA, SERPINB2, ID3, SIRPB2, GIMAP8, NIBAN2, GP5, F3, SLC36A1, BACH1, FCRL5, IFIT5, DNASE2, RNF10, CABP4, PLAG1, RNASE4, IQSEC1, HCAR3, SESN3, NFKBIZ, FCER1A, LSP1, FZD2, CD63, PPM1A, EIF2AK1, DRC2, FLOT1, EIF4E3, MAP3K9, PRKCZ, KIAA0513, WAS, ZNF229, ITGAX, TCIRG1, FUNDC2, GJA1, PCNX2, PMM1, ALDH2, RGS2, SPRED1, LTB4R, PLCL2, LPAR6, RNF135, STX2, PRNP, KLRG1, PPP1R2B, UBASH3A, MYBPC3, IFI6, CPNE8, VAMP2, HK3, IKZF2, ATP6V1D, ADIPOR1, QNG1, BLVRA, UPK3A, PLCH2, IFI44L, TNFAIP8, SOAT1, COQ10B, TPST1, TLNRD1, WDR17, SCO2, PPT1, HIF1A, BRI3, FBP1, EPB41L3, CX3CR1, MOB3A, LMTK3, ARHGEF11, LPXN, C12orf75, PRKCH, TM6SF1, BLOC1S3, RASSF2, DPEP2, GZMM, KCNK10, ASAH1, CPNE5, SETBP1, PARD3B, TRIM8, IL16, FAM20C, MITF, TGFBR2, SBK1, SQSTM1, PLEK, PSMB9, MYO1C, GUK1, CORO1C, MAN1C1, EPHB1, PCBP4, SPI1, RXRA, FKBP1A, GLT1D1, COX4I1, TRPM4, DUSP1, FCER2, HLA-DPB1, ENPP3, LRRC25, NATD1, TNF, MAP2K6, MPIG6B, LRFN3, TSPAN18, TNFSF13B, GAS7, YBX3, JPT1, ARHGEF1, FMNL2, POU2F2, GBP5, L3MBTL4, GPR84, APOBR, C1orf162, RHOU, ALOX5, LRRK2, FHIP1A, COL8A2, PLSCR1, ABCD2, HAPLN3, FLT4, NUP62CL, EZR, SLAMF1, CLEC4D, VSIG2, EGR2, PCGF5, PIP4K2C, EHD4, MTLN, DYNLT3, CDKN2D, SIRPG, TRIM26, ALDH3A2, CBR1, LAG3, DAG1, PTGER2, CD200R1, STOM, IL31RA, SCUBE1, H2BC9, LITAF, FSTL3, RNF213, RASGRP1, PAWR, CLDN23, KIAA0232, PLPP7, CDA, BLOC1S1, CAPZB, SRC, TNFSF12, SGPP1, IER3, CDC50B, ARHGAP6, ST8SIA1, CAMK4, FBLN2, RAD23A, AKNA, CD93, ADAM19, IL15, TRPS1, SLAIN1, NR2F1, PPP1R27, IL32, LAMC1, RNASE2, GPSM3, CAMK1, SPPL2A, MAPRE3, ZDHHC19, C5AR1, PLBD1, APOL3, C11orf24, OLIG1, WBP1L, CLEC4E, FGD4, GABARAPL2, SEZ6L, PELI3, OSR2, HLX, RAB3A, IFNG, INHBA, CTRL, LILRB2, RIOK3, KLF12, ATP6V0D1, SORCS2, PTPRB, PGBD3, HCST, GRN, HDAC4, TMEM127, MECOM, TPP1, TIFAB, NFAM1, WNT5B, TCF7, ATP5MJ, NT5E, TBC1D12, CRTC3, SIGLEC5, HPSE, SLC9A9, PRKCB, RIN2, H2AJ, LYN, PICALM, SPATC1, GATM, IL23A, DPP4, KIF21B, PREX1, APLP2, DHRS9, DEDD2, TPST2, PTGES, CMTM2, NSG1, CKAP4, CR1, SLC66A3, SNX30, EPX, SCPEP1, CYTIP, GCH1, SPATS2L, EGLN1, HLA-B, FOS, ZNF287, THEMIS2, ASGR1, BAG1, APOL6, ZNF135, EPPK1, PTPRC, BEST1, CREM, ADORA2A, SIGLEC10, RRAS, PKIA, SNX18, RPP25, TYMP, RTL8A, SYT2, CACNA2D2, SLC15A3, VNN2, OTULINL, ELOB, ADA2, PTP4A2, KIF26B, GCHFR, HLA-F, RNASEK, HCCS, CCPG1, GZMA, PCSK1N, POLE4, TNFSF10, MYD88, KBTBD11, TCEA3, PYROXD1, CEP126, NOTCH2, ARAP1, SARM1, MAP4K4, HERPUD1, DTX2, CAST, ADGRE1, PRKACA, GNS

Column: BNEO_NEO-2025-000734-mmc4.xlsx-ST3c_Cohort_II_gene_groups-Cohort_II_GroupA_genes
Genes (752): DUSP5, FGD2, FLOT1, PLAC8, NEURL1, HTATIP2, THBS4, RXFP2, BCL6, FCER1A, PPP1R27, FOS, TNFSF10, ARRB2, UBXN11, DHRS9, ST6GAL2, TNFRSF8, ZCCHC24, SGPP1, NDRG1, CCL23, VMP1, TNF, PYCARD, SCPEP1, PELI1, CYTIP, TMEM154, RP2, CD44, LDLRAD4, SRGN, SRC, OTULINL, PPP1R16B, MAP2K3, CEMIP2, PCSK5, IFI27L2, CEBPD, CYTH1, CREBL2, H1-2, ANXA5, ATP6V0E1, DGAT2, KCNA6, SNTB2, PRKACA, OGG1, SGK1, MDFIC, TCAF2, MORC4, C9orf72, AP1S2, ADAM9, MRAS, PICALM, C1orf54, CMTM4, RUNX3, EPB41L3, AK4, ERP27, NID1, MTARC1, TM6SF1, FCGRT, CACNA2D3, DACH1, PNPLA1, JAML, KCTD12, ADGRE3, RPGRIP1, PTX3, THEMIS2, F13A1, PAWR, IGFBP7, TIGAR, GZMH, SPATA13, CDKN2D, AGTPBP1, FCRL6, PTGER4, ADIPOR1, RUBCNL, GLRX, NEFH, CLEC12B, KCNA3, C1orf21, PKIA, IFI6, SPIN3, CD6, MYO1D, SLC2A6, SQSTM1, SGTB, FRAT2, SNX18, SHTN1, MYO1F, SPATA6, SLC8A1, BEND4, IL6ST, EPSTI1, NPC2, ATP6V0E2, TMSB4X, CYBB, UBE2E2, EVI5, SLC66A3, PECAM1, ATP10A, YPEL2, RNF19B, HDAC4, PLEK, CLEC12A, SOD2, FYB1, SPRED1, HEG1, B4GALT1, RGS1, ITGB7, MYO1E, MEI1, FAM110B, NOD2, TBC1D12, SMAP2, ARHGEF11, GARRE1, P2RY13, C10orf105, HLA-DRA, S100A10, MS4A7, CXCL16, SRSF8, NAALADL1, TLR8, SIRPA, FGL2, GPR162, SETD7, CD14, IQGAP1, CPEB4, ITGAM, CD101, CAST, SPAG16, RNASE2, KCNMB1, HCST, PLEKHF2, SAR1A, FKBP15, HCAR3, SLC36A1, IL15, MNDA, BEX2, SLPI, DTX4, CEP85L, RETREG1, HDC, TBC1D4, DUSP2, SH3BGRL2, IKZF2, GASK1B, SIMC1, NLRP12, WWC2, DDX60L, CD300LF, SLC37A3, TMEM127, S100A4, ELOVL3, LACTB, HOMER3, KCTD15, IER3, DEDD2, FMNL2, CCDC50, MCUB, SIPA1L2, FAR1, PTPN18, CR1, FOXO1, RIN2, EML4, TIFAB, ARL8A, RNASE4, TRIP6, CPED1, LY86, APBA1, IL31RA, OTUD1, FOXO3, ARHGAP26, HLA-DMA, HSPA6, AHNAK, NACC2, LRRK2, FMNL3, PRNP, NFKBIZ, TPD52, RASSF2, ZNF90, SNX30, GNLY, FPR1, BLVRA, TOM1, RAB11FIP4, POLE4, TNNI2, LY6E, IL5RA, EZR, METTL9, LILRB3, ARAP3, WDR17, SLC44A2, SLAMF1, TBC1D9, PRF1, LMTK2, CD93, NPL, ARAP2, SH2D2A, DIPK2A, SAMD8, KIF26B, BAG3, SRGAP2, BTG2, GABBR1, RNF144B, CTRL, CD86, PDE2A, ADCY9, CTSA, TMEM170B, CEP126, FGFBP2, RGS10, MYD88, GNA13, HTR7, LGALS3, KLF7, DOCK10, ALDH2, IL1RN, IL32, TLE3, MAP1LC3B, AGFG1, COL8A2, TMEM150B, GAA, SOCS3, TLR2, GNS, IGF2R, OSBPL1A, PTMS, CDA, PPP1R2, SLC9A9, TNFAIP2, ADA2, FCER1G, BMPR2, SOAT1, TMSB10, SERPINB2, OGFRL1, KDM7A, TIAM1, NRBP2, MCOLN2, MPEG1, RAB8B, FKBP14, IQSEC2, SIGLEC5, TRADD, IL18R1, BACH2, RTL8A, GPRIN3, PEDS1, RIPK2, RAP2B, LGALS2, ITK, ZBTB18, POU2F2, SDCBP, HAPLN3, ACVR2A, APOL3, BMF, SRGAP1, LILRA5, UBASH3A, PECR, BST1, STS, COX4I1, GLT1D1, CDYL2, ST8SIA4, TUSC1, NLRC4, SLC15A3, TRAF1, LILRA3, HPSE, SPRY1, STEAP4, GRN, DUSP1, CBX6, TRERF1, CKAP4, ST14, KBTBD11, HLA-DPA1, SEMA3C, RAB24, HECA, SCUBE1, DCBLD2, GGT7, FNIP2, LRRC8C, CDC42EP3, CHN2, MAPKAPK2, AKAP13, CHST15, PTPRJ, RNF139, ADAM19, TNFRSF1B, PTPRE, CASK, MAP4K4, PADI2, RNASEK, MARCKS, TIMP1, PSAP, ZFP36L1, ETS1, CD63, DPYSL2, AOAH, EGR2, SLC47A1, FCHO2, PTPN13, ITGA7, FYN, GALNT3, GIMAP8, GPR141, UBE2D1, SLC46A2, CNN2, RENBP, IFIT2, ADORA2A, SERINC2, WIPI1, LIPN, TULP4, CD48, CTSS, MAML2, TMT1B, MTX3, PIK3R5, TUBA4A, CXCL10, CYRIA, TCP11L2, FAM81A, SPOCK2, ATXN1, EBF1, GPCPD1, PRKCA, PELI2, KIF21B, TGFBR3, MTMR11, GCNT2, PAK1, SERPINB9, LGALS1, FSTL3, CSF1R, CLEC4A, MCTP1, IFITM10, MICAL1, TTC12, TLDC2, PCGF5, CX3CR1, OSTF1, ZNF287, GALM, CD74, ZFAND6, C5AR2, APLP2, MYEF2, IRF8, RIOK3, IGF1R, MAFB, ZNF467, HLA-DMB, FLNB, TRPM4, MARCO, SLC11A1, CYP1B1, OSTM1, MTSS1, MS4A4A, IL13RA1, SAT1, FAM20C, FBP1, TAGAP, UCP2, CD247, CAPG, ALDH3A2, MX2, CBR1, CXCR4, TENT4B, SLC22A15, C19orf38, ECE1, STAT1, NFAM1, PDE4A, CLEC7A, SERPINB8, NMUR1, ABLIM1, MS4A6A, ABHD5, FMNL1, HCAR2, QPCT, TES, SECTM1, SORCS2, KIAA0232, FBN2, RXRA, SERPINE2, NOTCH4, VNN2, PPM1A, NCF1, TGFBI, BCAR3, DMXL2, CPM, TSPAN14, PLPPR2, CCR5, RAB31, MMP25, PLAAT3, DCANP1, AKT3, FTL, CADM1, LAMC1, G0S2, ACSL1, CAV1, EMILIN2, TDRD9, CD300LB, SRD5A1, RNF10, TMEM167B, WDR26, TMCC3, ZNF135, CSRNP1, GAS7, TPPP3, MS4A14, EMP3, ACVR1B, PITPNC1, BMAL1, GNG2, RNASE6, IFNGR2, NATD1, LST1, PATJ, SIRPD, SLAIN1, LILRB4, NHSL2, GRK3, SCML1, SESN3, ERMN, RCBTB2, RPP25, GPR183, ITPRIP, RELB, SLC38A12, TNFAIP8, NUAK2, MID1IP1, CD83, ARHGAP21, IL10, LILRB1, ZNFX1, LDLRAP1, CAMK1, RCAN1, HERPUD1, MARCHF9, REC8, XAF1, EXT1, FAM107B, PLS3, SETBP1, QNG1, PLEKHA8, LILRA2, UBE2H, TRPS1, BASP1, EIF5A2, MTMR3, RAB21, KCNE3, HDHD5, FBXL5, SIGLEC10, FBXO30, CLEC4D, RHOC, PON2, KLHL2, HNRNPLL, KCNJ2, SIRPB2, SLC49A3, MAST3, POU2AF1, RNF217, CES4A, MGAM, SMCO4, CD300E, RAB27A, LHFPL6, BLOC1S1, ARHGAP5, TCF7L2, NDST3, PRKCH, CLEC5A, CD300A, GBP1, LYZ, PXN, GZMA, PFKFB2, C12orf75, SAMD4A, IL17RA, ST3GAL6, EEIG2, SMIM14, APBB1, RNASE3, MAPK7, ARSG, OAS3, H2AC25, SNN, VASP, CD1D, ST7, HLA-DPB1, TBC1D2, VSIG2, RASSF3, EIF4E3, MFSD2A, CD8A, LDLRAD3, CTTNBP2NL, DBP, SIAE, ASAP1, ASCL2, BCL10, C8orf76, SCRN1, MS4A2, HIPK2, ADGRA2, SPATS2L, ARHGAP31, USP3, CNIH4, LOXL3, FBXO32, PCNX2, PAPLN, STX2, EHD1, PTPN6, DPP4, CSTA, NKG7, SELPLG, PIK3IP1, WLS, YOD1, GPR65, CARD16, LILRB2, SDC4, CPVL, PCBP4, NTNG2, EREG, SIRPB1, ALOX5AP, PDP1, FGD4, CAV2, C1orf162, TCN2, BACH1, B2M, FZD3, TNIK, PFKFB4, ARHGEF3, IFI44, LMO4, SPINT1, RBM47, NIBAN2, PTAFR, CHMP4B, KLF12, RMDN2, GALC, APOBEC3A, NDN, B3GNT7, PLXDC2, CCR2, F3, S100A11, SERINC1, ACRBP, LRRC25, FCGR2A, TLR7, NRGN, KLHDC8B, HK3, TP53I11, HAL, ENTPD1, PLAG1, MTMR6, CPQ, BEST1, CORO1C, CDC42EP4, RTN1, IQSEC1, SLC1A3, MEGF9, PLAGL2, ITGAX, DNASE2, KCNC3, RIPOR2, TSHZ3, VWA5A, RCAN3, H2AJ, PTGIR, ITGAL, RGS18, VENTX, RRAS, RHOU, VDR, RAB11FIP5, BRI3, ATOSB, UBAP1, NINJ1, PMM1, RTL8C, PI4K2A, HLA-B

Column: BNEO_NEO-2025-000734-mmc4.xlsx-ST3c_Cohort_II_gene_groups-Cohort_II_GroupB_genes
Genes (383): TOP2A, GYPC, MIMS2, WRN, DLGAP5, GINS1, CKS1B, CTNNAL1, KIF2C, KIF18A, PPOX, MYL4, ANK1, OTUD7B, REXO2, ARG1, TROAP, HMGB2, AQP1, MFSD2B, GINS4, COL6A5, RHAG, IFIT1, NCAPG2, SPC24, SMC2, DIAPH3, KIF15, SH3BP4, RUNDC3A, AURKA, RIPOR3, CDH1, FLCN, PRRT4, ATP1B2, SKA1, C1orf198, KIF23, MYBL2, HBM, GINS2, CDCA2, DHFR, TRIM15, NEGR1, SNCA, OAT, ARHGEF37, FAXDC2, ARHGAP11A, HERC5, KREMEN1, SHCBP1, NFIA, UGT3A2, RPA3, RAD51, TRIM10, NUF2, NEK2, FAM178B, DHRS13, AURKB, EPHB4, EPB41, AKAP19, SPC25, PMP22, RACGAP1, S100P, GTSE1, HBA2, EPB42, HOOK1, TNFAIP6, ESCO2, CA3, TRIM58, KNL1, TSPAN5, RUMY1, SLC40A1, DEPDC1, ZWINT, SLC16A1, DEPDC1B, S100A12, ESPN, ERCC6L, TMEM63B, ANKRD9, APOE, FN3K, CCNA2, BRIP1, NCAPG, CEP55, SPTB, SLC6A8, KIF20A, PIM1, KIF4B, PCNA, SLC6A9, ALAS2, GAS2L3, E2F8, TICRR, APOC1, USP18, CLTCL1, PLK1, HJURP, MKI67, ST6GALNAC4, ABO, HAUS8, CA1, CYP4F3, NUSAP1, GPLD1, XK, CDCA5, VWCE, PIP5K1B, HEPACAM2, ARHGAP42, ELOVL6, TAL1, HMGN5, DHRS3, PTK2, NMU, TPX2, TFR2, RUMY4, GLRX5, PBK, SKA3, CLC, C9orf40, TYMS, NDC80, PRR5, KIFC1, LTF, SPA17, CDCA8, SLC41A1, TFDP1, SGO1, OTOA, OASL, LRP11, PIF1, PRKAR2B, MCM10, ANKLE1, SERPINB10, BMX, JAZF1, TTK, CDC6, ABCB6, SGO2, UBE2C, NMNAT3, ANLN, NCAPH, CCNB1, TEDC2, STRIP2, CHAF1B, DTL, RSAD2, BRCA1, ENDOD1, POLE2, SLC22A23, SPAG5, KIF14, IFIT1B, ASPM, PKLR, HBA1, DCAF12, BUB1B, PIR, IFIT3, DNAJC6, ATP7B, EXO1, RAD54L, BCL2L1, GFI1B, RAD51AP1, CLGN, MYH10, GMNN, TESC, POLR1G, PHF13, ST6GALNAC1, TK1, TFRC, ESPL1, SLC2A1, IL1R1, CDC25C, PLS1, HBB, SLC18B1, FAM111B, TUBG1, NCEH1, BPGM, TSPAN7, CDC20, SAPCD2, CLIC2, LTBP1, ACSL6, TNS1, DNAJA4, HES6, BUB1, ASF1B, HEMGN, PTTG1, CDC25A, KIF4A, CENPA, ORC6, CCNB2, HMMR, DSCC1, IFI27, SELENBP1, HBG2, FEN1, MTFR2, CDCA3, LIN7A, GATA1, ITSN1, ABCG2, PBX1, CD59, KIF18B, GYPE, EPOR, CTSV, FZD5, HMBS, IQGAP3, CTTN, CKS2, CDKN3, NEDD4L, CHRDL1, SLC25A37, CLCN4, LCA5, NECAB1, NEIL3, GMPR, TSPO2, CENPI, FBXO43, LRRC75A, YPEL4, APOL4, MBOAT2, UBE2T, CCNF, FBN1, SACK1D, SLC38A5, TMCC2, PRDX2, RAP1GAP, CXADR, KEL, SNX9, TLE1, MINPP1, TLCD4, TGM2, RUMY2, MLLT3, CDC42BPA, KIF11, TMOD1, RFC3, RRM1, PFKM, DMTN, RIBC2, UROD, PRG2, ARHGEF12, CIT, BPI, SLC16A9, ORC1, ALDH1A1, CDC45, CEBPE, CPOX, UBAC1, MAD2L1, BLVRB, PRC1, CENPF, MELK, KCNH2, KLF1, FOXM1, FNBP1L, DPPA4, SOX6, MND1, RNF182, BIRC5, AMMECR1, STIL, POLQ, NCS1, RRM2, OPTN, ZNF367, CKAP2L, TANC1, TIMP3, MS4A3, SYTL4, CCNE1, CCDC34, SLC6A19, E2F7, ADD2, ABCB10, IGSF3, CDK1, RFESD, UBXN10, NDFIP2, CENPN, PNP, ACKR1, HBD, PHKA1, HASPIN, PCLAF, CENPE, TERT, ACHE, CHST2, CNN3, AQP3, MARCHF8, FHL2, MFHAS1, CR1L, DMC1, TNFRSF19, FSTL1, CLSPN, PHOSPHO1, DSG2, OSBP2, AHSP, APBB2, CMPK2, WDHD1, TPM1, SPTA1, INCENP, TANGO2, C1orf116, GINS3

Column: BNEO_NEO-2025-000734-mmc4.xlsx-ST3c_Cohort_II_gene_groups-Cohort_II_GroupC_genes
Genes (818): LXN, SLC39A14, TUBB, IKZF5, NHLRC1, TTC7B, PPTC7, HSF5, UNC119B, NPDC1, GLCE, SFXN3, PDXP, RANBP17, ANKRD33B, SVIL, AGAP5, SLC11A2, HELLS, PODXL2, CD34, ZNF521, MASTL, ADCY6, C3orf80, ANKS6, CHEK1, OSGIN2, TRIP13, OLFML2A, GALNT14, KIF24, ITPR2, PTGDR2, UNC13B, ZNF473, TSPAN2, FAR2, PAQR8, FAM81B, TRIM3, HSPA1A, FRY, RYR1, DNMT3B, NBEA, SACS, SPIN4, RBFOX2, TIE1, MYO5C, MAPK15, PGM2L1, INSR, TSC22D1, ZNF35, TMEM97, KIF7, CASP6, SCHIP1, GPM6B, MYRF, HDIP1, GAMT, TRAF4, RFXAP, TLR3, HSPH1, DNAH14, WASF1, GAB2, MZB1, ARL10, DPY19L2, HBP1, ADGRB1, ASAP2, TRAF6, SMARCAL1, MSH2, ARVCF, WDFY3, SLC37A4, NUP54, LYL1, NFE2, ARFIP1, SCN9A, NFATC2, EME1, PRR11, CENPQ, GFOD1, MCM3, SLA2, TEX2, AFF3, FRMD4B, FOXC1, SV2A, TOX, TNFRSF18, ISYNA1, IER2, IFT38, ALDH1B1, ZFP41, IKBIP, MTNAP1, ZNF14, FOSB, COBLL1, CHCHD4, RHOBTB3, UAP1L1, LRP5, MRM1, SERPING1, JUP, SLC29A2, SHROOM4, SLC39A3, MACC1, ITGB8, TFDP2, ADAMTS1, PYM1, TSHZ1, TULP2, NEK11, PHLPP1, ZEB1, EHD2, PALD1, KANK2, COL6A1, MTHFD1, XRCC2, H2BC5, ZNF512B, LPO, BTG3, CMBL, PRAME, ZNF334, SLC17A9, CASS4, PIWIL4, PEMT, SCD5, PALM, BCAT1, FAM114A1, CNST, RFTN1, ALDH18A1, MDK, WDR35, CDK14, ZBTB5, CENPV, LAMB2, NEURL1B, ABCG1, SIRAL1, GUCY1A1, ZNF8, QPRT, MAP7, ZNF234, SPACA9, BIN1, TMEM64, TRAPPC6A, HIVEP3, NUP153, HIPK1, ADCY4, ITM2C, FZD6, SERPINE1, CDH24, FANCI, JMJD1C, EMID1, AFF4, CRY2, PHLDB1, GRB10, PUS7, ZBED6, LRRCC1, CRIP2, EGR1, ANKRD16, ZBTB43, RAD54B, MBLAC2, SLC9A7, AGAP2, ANXA6, FBXO3, ADAMTS14, AMOTL1, MMRN1, B3GALNT1, NUDT18, DLC1, CHUK, RDH13, PLXNB1, ITM2A, ZNF426, ZMYM3, MIDEAS, ICA1, RAB39B, NPTX2, NUDT12, RBL1, ARHGAP12, PRKCQ, RLF, ELF1, CALHM2, POGLUT2, MGLL, TET1, MAMDC2, FBXO21, SYNGAP1, HMGCL, AIF1L, JARID2, ATP8B2, ENPP5, OAF, DIPK1B, C16orf54, SYNJ2, TCEAL3, AUTS2, SLC60A2, SLC16A5, AGPAT5, RAPGEF2, CDCA7, PARPBP, HOXA11, PRX, H1-5, PLCH1, PTBP2, MAP4K3, NAB2, ZGRF1, TTLL12, HS6ST1, PER2, SEL1L3, MAP1A, CCL1, TCF4, MYCN, FANCE, CYTH3, TDRKH, MARCKSL1, SH3TC2, EIF2AK3, SKA2, UST, DCP1A, ABCC1, TMEM106C, PANK1, AGPAT4, TXK, H2AC6, RASSF8, P2RY14, PDE3B, GLB1L2, CENPK, POLA2, CDKN2C, PRMT2, STK32B, CD33, FARSA, PLK2, CHAF1A, DENND2D, RSRC2, CACNA1C, RBKS, TUBA1B, NECAP1, IGLL1, GTF3C4, PGBD1, CD109, FKBP5, PPARGC1B, EVA1B, SLC25A20, STAR, TOM1L1, KIF20B, FAM117A, SLC24A3, DYNLL1, SHANK3, PSME4, MARVELD1, PPM1D, ALDH5A1, PNPO, BPNT1, CLSTN3, TMEM63C, BICD1, BEND6, TTC24, NKD1, PSRC1, LCOR, PRMT6, FUT4, HSPA1B, SEPTIN11, PYCR1, SLC35A1, H1-3, GNA15, KANK1, KIF3C, BAG4, BAHCC1, BAG2, HGF, CAVIN2, NPR3, MUC1, ING3, MYH3, HROB, CIBAR1, DDX31, SAMD10, HOXA6, AFF2, HMGB3, ACY3, HTR1F, SLC25A19, SREK1, LCT, EEA1, PIK3R6, MREG, MCM6, SMURF1, PLEKHG2, ZNF667, ICOSLG, FAM241A, CLIP2, ZNF704, FAM216A, B3GNT2, TMEM223, FAM171A2, ACVR2B, CHEK2, IL17RE, BBS5, H2BC18, ARID4A, CNKSR2, CD96, CLIC4, GPSM2, AVPR2, SPATA2, RHOH, LDAH, NECTIN2, LRFN1, EGFL7, LIG1, SLC52A3, SPTLC3, LACTB2, C14orf119, RAVER2, BACE2, MEX3A, CHD1, GNAI1, TADA2A, LIMA1, ITGAV, PLK4, ROBO3, ZNRF1, DCHS1, CEP57L1, ADAMTS10, ATP1A3, CEP70, PLXND1, EMP1, PHACTR1, RCCD1, ZNF551, MAGEF1, DENND6B, CRYZ, CYTL1, IRF2, ICMT, FOXRED2, CAVIN1, SIGLEC6, DTX3, MSI2, CEP112, BEX3, IFT81, CLEC14A, PABPC1L, NFKB1, C21orf58, NIPAL3, ATAD2, FAM91A1, JUN, ZNF154, PLPPR3, SLCO4A1, ZNF519, TMEM217, ZNF275, DOC2A, CDCP1, ARV1, BLTP3B, NHSL3, GPATCH4, DNA2, ZNF354C, VLDLR, COL7A1, NTRK1, ZSCAN18, CELF1, VWA1, ZNF662, ELOVL7, MAGED1, EFHC2, UGDH, AAK1, NRAS, SPNS2, TSPYL4, PHYHD1, VANGL1, CCDC92, EPDR1, DDAH2, ADAMTS3, CLK1, TRIM16, CDCA4, MAT2A, EHHADH, ATP13A3, FASTKD1, PPARA, SMYD3, SPN, TSPOAP1, N4BP3, SH3PXD2B, ST3GAL4, NRSN2, TMIGD2, RHEX, DOCK1, H2BC21, HYAL2, DAPK1, MEST, TIMELESS, PPFIBP1, ZNF485, ZNF792, CALCRL, SPINT2, NFAT5, CAMK1D, GCSAML, TMEM67, BOLA1, ZNF496, MPO, RBM7, ABCA2, SDSL, TRANK1, APP, IFT70A, RNASEH2A, SLC7A1, LRP12, WBP11, CYFIP2, GRIK5, STMN3, TEX30, BTBD3, MTCL1, RECK, RNF168, SNIP1, CA5B, RAI1, RFX8, ZMYM1, CCDC102A, EZH2, CYBC1, BMAL2, WDR49, CBX2, ZNF146, VWA7, ZNF512, CDS2, CLDN9, PEAR1, CETN3, KIT, INPP4B, COL4A5, HIP1, TBC1D31, ANGPT1, TMEM250, MCM8, H4C5, SUN1, ARHGAP11B, NT5M, CYSLTR2, CCL28, SIAH1, FSCN1, AARS1, ACSM3, PLEKHA6, AUNIP, INKA2, MLC1, ZBTB16, HCN3, FEM1B, CFH, ZNF395, MAPK6, UNG, CCNL1, STXBP4, RFFL, REL, RABGEF1, TBC1D16, MTSS2, TCEAL9, OBSCN, CRISPLD1, CEP19, PRSS21, CHD2, ARRDC3, WHAMM, MDFI, CCDC17, JAM3, FANCA, ADGRG5, ATP8B3, TESPA1, OBSL1, TRO, ETS2, ALS2CL, SERPINI2, ARHGAP32, CRY1, KCNK5, MAD2L1BP, NUP210, DNMBP, KRR1, OCIAD2, KDM3A, RXFP1, H1-0, PRIM1, NEDD4, MMS22L, ZBTB10, AHCTF1, PAK6, NOC3L, RANBP2, FLI1, RPP40, WEE1, CPA3, NRXN2, TSLIG3B, ADCY7, RAB38, DNTT, CAMKV, ZNF267, SFT2D2, RTN4R, KCNK17, B3GALT6, NLRC3, F2R, F2RL1, CNKSR3, TRIP10, DST, SCARF1, EXTL2, CEP41, STAT4, SFMBT2, CIB2, MBOAT7, SPNS3, ADGRG1, IL1RAP, SPEF2, RFC4, ATXN1L, ARHGAP22, CRACD, GPHN, PDE1B, EPHB6, PADI4, BCL9, SELP, SLC9A8, BSPRY, SORL1, BRCA2, PTK7, LRBA, DNAAF10, CARD11, CITED2, TMEM200A, CLMB, SOCS2, TSPAN13, LONRF1, FDX2, CENPP, SERPINH1, PHYKPL, TRPM2, USF3, PRSS57, ZNF439, PPIL1, SYF2, USP42, WDR88, CACNG4, ZBTB8A, AHNAK2, NDUFAF5, TTLL10, VPS13C, STON2, SHMT1, ZBED3, TNFRSF21, STK33, IL17RC, LIN9, LAPTM4B, INKA1, ZNF711, PM20D2, CBFA2T3, ZDHHC15, GMFB, SLC4A7, EVL, FKTN, SMIM3, C3orf62, UAP1, MMACHC, DNAJA3, CEP152, L2HGDH, ZNF829, TCF19, SMO, GGH, ZNF471, METTL13, PHGDH, TFPI, ATP10D, NYNRIN, MCM2, ZNF827, ARID3B, MMP15, ZNF281, QRICH2, ATG4C, DENND4A, CAD, CCDC186, CENPH, CHD3, PTPDC1, SUCO, CABLES1, TSPAN32, PLEKHG4, GADD45A, MPZL2, LMNB1, AKR1C3, BLNK, PREPL, BEX4, FHL1, C11orf21, JMJD4, CPXM1, CARMIL2, LETM2, HSF2, EP300, SLC19A2, CLBA1, ZC3HAV1L, TRAPPC12, MYO1B, FUT7, DYRK3, FRRS1, MELTF, TARP, HPGDS, GIPC3, ENAH, BCR, BTBD8, XYLB, CCDC150, KRT18, MAPKBP1, FBXL3, EARS2, NDST1, PLEKHA5, SPRY2, ZBTB12, MAGEH1, SESTD1, PMAIP1, FAM171B, ABHD15, ZNF692, NUDCD1, BIVM, CD38, LDLRAD2, CPAP, CHST12, ARID4B, ZNF347, COA3, ZNF382, TRAF3IP2, ZNF286A, POC1A, GYG2, CTDSPL, MAPK11, TBXA2R, ZNF33B, USP30, AGXT, HECTD2, SFMBT1, TREML2, PLD1, RAB27B, CA13, PGAP1, SLC38A1
